Paper: PMC3443899
Gene lists read by software from the paper's tables and supplementary files (Rummagene). Names were converted to human gene symbols, whatever the organism studied; row order is not kept.

Column: main.nxml--Nearest_gene_s
Caption: of 26 loci had genome-wide significance (p=5·0×10−8) and three were very close to this (**table 2**)  Association summary statistics for the eight replicating signalsGLT8D1GNL3ASTN2FILIP1; SENP6KLHDC5; PTHLHCHST11TP63FTOSUPT3H; CDC5L
Genes (6): ASTN2, CHST11, FTO, GLT8D1, GNL3, TP63
